Paper: PMC7574543
Source: Rummagene, which extracts columns of genes from supplementary tables. Genes are given as human symbols even where the study used another organism, and not in the table's order.

Column: v1.xml-Table_4-Gene_Symbol_s
Genes (7): ALLC BCL3 CD83 CYCS IGSF21 RAB11FIP3 TAAR2
